Gene lists read by software from the paper's tables and supplementary files (Rummagene). Names were converted to human gene symbols, whatever the organism studied; row order is not kept.

Genes (17): AACS, ACAT1, BDH1, CLIC6, HMGCL, HMGCR, HMGCS1, HMGCS2, KCND2, NFKB1, PGA5, SLC16A7, SLC26A7, SLC2A3, SLC4A2, SLC5A4, SLC7A8
Column: 42523_2024_297_MOESM5_ESM.docx-0-Unnamed_1

Genes (7): AACS, ACAT1, BDH1, HMGCL, HMGCR, HMGCS1, HMGCS2
Column: 42523_2024_297_MOESM5_ESM.docx-1-Host_gene

Genes (18): AACS, ACAT1, ATP4A, BDH1, CLIC6, HMGCL, HMGCR, HMGCS1, HMGCS2, KCND2, PGA5, SLC16A7, SLC26A7, SLC2A3, SLC4A2, SLC5A4, SLC7A8, YWHAZ
Column: 42523_2024_297_MOESM5_ESM.docx-2-Target

Paper: PMC10935977
